Paper: PMC3527848
Source: Rummagene, which extracts columns of genes from supplementary tables. Genes are given as human symbols even where the study used another organism, and not in the table's order.

Column: v1.xml-Table_1-Locus
Genes (8): NEK10 MRPS30 RAD51B CASP8 COX11 FGFR2 LSP1 MAP3K1
